Paper: PMC6238411
Gene lists read by software from the paper's tables and supplementary files (Rummagene). Names were converted to human gene symbols, whatever the organism studied; row order is not kept.

Column: LSA-2018-00171_TableS4.xlsx-Sheet1-Genes_commonly_downregulated_in_LATS2L_human_lumB_and_Lats2-CKO_PyMT
Genes (20): CDO1, PTPRD, CCDC3, PDE3B, GSN, PLIN1, ADIPOQ, EBF1, SGCE, AOC3, LPL, TRARG1, AQP7, IDO1, ACVR1C, CD300LG, PLIN4, NEGR1, ABCD2, RBP4

Column: LSA-2018-00171_TableS4.xlsx-Sheet1-Genes_downregulated_in_LATS2L_breast_tumors
Genes (20): BBOX1, STAC2, FXYD1, KLK7, KRT14, ANXA8, KLK10, KRT6B, KLK5, PLA2G2A, MMP7, SAA2, OLFM4, SAA1, KRT5, CRYAB, KRT17, TRIM29, FOLR1, KLK6

Column: LSA-2018-00171_TableS4.xlsx-Sheet1-Genes_down_regulated_in_LATS1L_tumors
Genes (20): SYT9, THSD4, AGR2, ELOVL2, FSIP1, TBC1D9, CA12, KLHDC7A, BMPR1B, SYTL5, AGR3, DCDC2, CEACAM6, SLC39A6, ATRNL1, SCUBE2, GRIK3, TOX3, ABCC11, GFRA1

Column: LSA-2018-00171_TableS5.xlsx-Sheet1-Antibodies
Genes (6): LATS1, LATS2, HTATIP2, KRT14, SMN1, GAPDH

Column: LSA-2018-00171_TableS6.xlsx-Sheet1-Unnamed_0
Genes (56): SLC2A4, ACSL1, ME1, GSTA2, RETN, GK, EBF1, LEP, GPD1, AQP7, PLIN2, SERPINE1, LDLR, GCK, CIDEC, SERPINA12, FGF21, ACACA, APOA2, STAT1, SLC27A2, STAT5A, DBI, PPARG, FABP4, NR1D1, PDK4, PNPLA3, FGF1, APLN, PCK1, IRS1, LRP1, APOE, SORBS1, CDKN1A, LPL, POLR2D, PNPLA2, ACAT1, UCP1, G6PC1, SLC27A1, PLIN1, RARRES2, CD36, IRS2, DLK1, SCD, PLIN4, CEBPA, OLR1, LIPC, NAMPT, ANGPTL2, ELOVL4

Column: LSA-2018-00171_TableS6.xlsx-Sheet1-Unnamed_1
Genes (47): CPT1C, SCP2, APOC3, SLC27A5, DBI, PPARA, OLR1, PDPK1, ACADL, CD36, MMP1, HMGCS2, APOA2, PLTP, ACADM, UCP1, PPARD, EHHADH, CYP27A1, ANGPTL4, CYP7A1, SORBS1, ACOX1, SCD, ILK, FADS2, ACSL1, CYP8B1, PCK1, PLIN2, LPL, NR1H3, ACAA1, CPT2, RXRA, GK, FABP3, PPARG, ME1, AQP7, UBC, SLC27A4, ADIPOQ, APOA5, FABP1, APOA1, FABP4

Column: LSA-2018-00171_TableS6.xlsx-Sheet1-Unnamed_13
Genes (174): GRIP1, TPM2, CADM1, PPP1R1B, SLC6A9, EPHA7, ADAMTSL2, ADAMTS4, RUNX2, SERPINE2, EGLN3, TRIP6, LOXL3, SYT8, SLC16A3, GJB3, S100A14, PTCH1, SLC43A3, S100A9, ANKRD6, OTX1, TEAD1, NLGN2, FBP1, CA9, TBX15, LIF, ISG20, EDAR, EPHX1, INHA, LRATD1, KRT23, GREB1, COL12A1, FGFR3, HES1, IL1B, ITGA3, ROBO1, OSBPL3, WNT5B, GJA1, IGF1R, TAMALIN, PTGS1, HECW2, HDDC2, SFMBT2, GCNT1, SLC39A4, PLOD2, RCOR2, IGFBP3, SOX14, CST3, GOLM2, LDAF1, MED24, ANKRD37, HAS3, CTTNBP2, CYBRD1, CXCL2, DSP, LAMC2, PALM, FBLN2, ALDOC, ASIP, SEPTIN10, NID2, CHST6, MAFF, FMNL2, B3GNT7, NRARP, COL8A2, KCNJ12, AGRN, FRMD4A, KCNE3, SLCO3A1, LHFPL2, TGIF2, RERG, SCUBE1, SOX11, SLC39A10, PDLIM4, SLC39A8, SIPA1L1, P4HA2, FERMT1, CIBAR1, GFRA1, FUT9, CDKN1A, CHST11, OBSL1, LIMCH1, APOBEC1, DEGS1, MPDZ, ESM1, TRIB2, TSPAN7, RASL11B, ENC1, ESPN, PLCB1, PKP1, FAM162A, CCN1, SMS, TNN, ARHGEF17, DYSF, MYH10, SOCS3, CSF3, F3, DDIT4L, CD177, NCAM1, LGR5, COL2A1, TM7SF3, VEGFA, AQP9, THBS2, WIF1, ADAMTS16, DDAH1, PCDHA9, ACTR3B, RAC3, RPL29, TULP3, ADM, LPIN2, CXCL6, HTR4, ITGA6, TP53I11, DLL1, HBEGF, P4HA1, MOXD1, SLC27A3, TACR1, SLC6A15, GLI3, CLDN8, CDKN2A, SERPINE1, DIPK1B, ADAMTS15, COL25A1, CBS, GRHL3, NTRK2, PTPRE, PAPPA, GLIS2, GSTT1, PRKD1, CCDC122, GZMH, FHL2, PRICKLE1, AFAP1L1, FBXO17

Column: LSA-2018-00171_TableS6.xlsx-Sheet1-Unnamed_14
Genes (208): SPDEF, TMEM63A, CLDN5, SOX18, GMFG, EBF1, C1QTNF9, ATP2A3, CLEC4M, DNAJB13, BMP3, TOX3, BIK, THPO, SLC1A5, CYP27A1, GSN, RASSF4, FAM234B, LPL, DHDH, CD209, CLEC14A, QSOX1, CHPT1, ID2, PIK3AP1, SLC35F3, FASN, REEP5, S1PR1, PM20D1, LATS1, FAAH, SLC25A34, TMEM117, SAA2, PDE3B, ARHGEF19, LIX1, ITGB4, RASSF3, SERPINA1, OMP, PIK3C2G, KLB, FAM53B, SLC2A9, UNC5A, DKKL1, CIDEA, GALNT3, TSPAN15, DMRT2, FOLR1, RBP4, MAN2A1, ATP1A2, SLC7A10, KCNA5, PTK2B, GGT1, ENTPD1, CA6, KCNK3, USHBP1, G0S2, SEC11C, EGF, C14orf180, ACAA2, TMEM82, CD300LG, CHCHD10, TMEM35A, GYS2, AGTR1, GRTP1, DUSP8, RIPPLY3, STAT5A, AREG, CYP2S1, PTGIS, DDO, KIAA0930, MRAP, CHIT1, SULT1A1, MLXIPL, PNPLA2, PPARG, PYGL, ADHFE1, ELMO1, FREM1, ITIH5, OLAH, IL15RA, LEFTY1, SLC36A2, PNPLA3, ARL4D, P2RX5, MDFIC, MUC15, ADCY10, SYCP3, BARX2, CLEC3B, CPD, SLC5A1, CCDC92, RILP, SLC43A2, SPON2, TEAD2, CCDC3, ACACA, KLK2, CLMN, THRB, GDAP1L1, CDO1, RBPMS2, ZFHX3, SIDT1, KCNN4, GPR155, ERO1B, PC, PON3, EEF2K, SCN8A, EBF3, PAQR9, CAPN5, LIPE, TRARG1, AGPAT2, CDH19, SCARB2, ACSL1, C6orf58, PWWP3B, JUN, ART3, GALNT12, SLCO2B1, SLC2A5, CDYL2, NPR1, DHRS7, MFSD6, DGAT2, GPRC5B, CRYBG3, TXNIP, APLNR, NOD1, AQP7, LYN, ABCD1, SLITRK4, WDR62, ELOVL6, SLC31A2, SCARF1, GDF5, EFHD1, ACVR1C, SNX22, TESC, STXBP5L, DPP4, GLB1L2, LCTL, H2BC12, RHPN2, ASPNAT, TAF9B, STX1B, PEX11A, H2BC11, CLSTN3, TMIGD1, ABCD2, TSPAN17, C3, CA2, GPT2, ACACB, HIC2, AMY2A, TSPAN1, AOC3, SLC46A3, CRISPLD2, DBI, UCP3, GPD1, PRKAR2B, TLCD2, NEGR1, TPPP, MFNG, ADRA1A, JAK1

Column: LSA-2018-00171_TableS6.xlsx-Sheet1-Unnamed_16
Genes (562): VSIG10, PLBD1, RIN2, SLC22A15, EHD3, FERMT2, KRT7, FFAR2, OSR2, GASK1B, BEX4, DHRS3, LATS2, PKIA, NIPAL3, EZR, IQGAP2, ELF5, KRT13, KANK1, MIMS2, BCAP29, TJP2, CEACAM6, SLC11A2, JKAMP, CYLD, NECTIN4, SIM2, USB1, DOCK5, SNAP29, WDR90, MTERF4, GSDMD, GALNT3, ZNF704, ZFP36, KLF3, EPN3, TMEM59, CARD14, PDE4D, GLRX, CTNND1, RNF10, PRAME, RAD18, NLGN4X, PDGFRA, EMP1, HDLBP, PTPN13, CD164, NCKAP1, PRMT9, MPZL2, ROCK2, SAR1B, ZHX1, FXYD3, RCAN1, LACTB, PRRT3, GLCCI1, H3-3B, TIMM23, SLC9D1, NUDT4, PRPS1, CDH3, TMEM39A, PRODH, XPNPEP1, CSNK1E, CHFR, PTGFRN, ANKS6, AR, AGMAT, BLNK, BEX2, MACO1, CRISP3, LIMCH1, RASL11B, WDR45B, RAB27B, DENND4A, PBX1, HOXC13, RELCH, MPPED1, TCEA3, CANT1, RND3, REXO2, MB, DENND2C, RND1, ERBB4, CDK6, KRT80, CCNE1, COLEC12, COL1A2, MTA3, IDH1, WNT3, C6orf120, ANXA3, PDZD2, TGFB2, DAG1, MUC1, RNF144B, POGLUT3, CDH11, FLVCR2, OLFML2B, VPS13B, PTPN14, PLPP6, FAM234B, INPP4B, ACVR2A, SLC4A11, NT5C2, DEGS1, IL13RA1, TMEM45B, TENT5A, SLC37A1, RAPGEF2, S100A14, SYT7, NET1, WDR26, YIPF1, SRARP, CD55, PDXK, COBLL1, IDH2, TWSG1, FOXA3, NFIA, WIPI1, TMEM50A, TMTC3, LGALSL, TBC1D8, LRRC8E, DIAPH2, USP53, RAD23B, GRIN2D, PRICKLE2, ATP2B1, RAB1A, PWWP3B, MGAT4A, HOXB2, NCOA1, SGPL1, OTUD7B, CNIH4, SGMS2, ALDH1A3, MYO1B, H1-2, SPAG1, KCNN4, RNF103, GLTP, L3MBTL3, TADA2B, KLHL8, BCAS1, FCHSD2, CCDC149, NUAK1, COPZ2, LOXL1, RFTN1, HSPA5, PSAT1, MANSC1, KLF12, CYP2J2, RSAD2, MTSS1, SMIM7, CDS1, LIX1L, PBX3, ZNF550, SMIM14, NDST1, FUT9, RAI2, SCHIP1, NPR2, RPRM, SDC1, FHIP2A, BET1L, SPINK4, ASPH, BAMBI, FGF13, HACD2, PI4K2B, INPP1, RORC, NUCB2, IGFBP5, FGD6, INHBB, ANKMY2, LIMK2, GNA12, JAG1, FBXO6, SLC12A5, SNX13, CYSRT1, PLPP5, PITPNM1, ENC1, EBF1, ENAH, ATG2B, TMEM50B, LIMA1, SAMD4A, UNC13B, RTP4, SMAP2, SYNJ1, MACC1, BCL6, VASN, MTMR12, NVL, DNAJA4, MFAP3L, ICA1, PLEKHS1, TACSTD2, SPATA13, ANXA7, LHFPL2, DDR1, SHANK2, FAM13A, ADIRF, P2RY2, MTUS1, PTPRJ, MUC2, SLC41A2, TXNRD1, SERHL2, MYCL, RHOF, FAM114A1, THBS4, CYB561, CRYBG3, CREB3L2, BTG3, PDXDC1, SH3BGRL, KRT81, DGLUCY, STOM, EDN1, PSMB8, PMP22, GFPT1, HMGCS2, TOMM40L, MTURN, VMA12, GAB1, NEBL, DOCK11, IDNK, ARRB1, SCARA3, CD46, SMIM13, PTK6, UTRN, HNRNPC, DLX1, SPTY2D1, MIGA1, FSIP1, FAM149A, UQCC1, CLCN3, FIBCD1, RBMS1, ACKR3, SLC25A16, RAP1GAP2, NUPR1, EPB41L4A, HEXIM1, ACACA, ABHD17C, TMEM41B, SLC9A6, NFIX, TAPT1, ANOS1, TM9SF3, PACSIN1, RICTOR, HOXA10, ABCA1, AKTIP, TRIM62, RPS6KC1, NCEH1, TBC1D8B, TARP, IL1R1, KDELR2, PRTFDC1, PLEKHM3, RASSF5, TRAM2, TMEM131L, EPAS1, LRRC1, GATA2, AQP3, DIDO1, MATN3, FAM171B, TBC1D30, CBR1, KIAA0513, DIPK1A, EPB41L2, TENT4B, TRAF5, RAB2A, ARHGEF28, SH2D4A, IGSF3, TMEM245, MMAA, CADPS2, SMIM5, HID1, ZNF827, TTC9, IRF2BPL, TMEM135, KLF4, PPFIBP2, PREX1, CFL2, KLHL9, TSPAN1, PCTP, WDR20, LYPD3, DPY19L4, NIBAN1, STX12, LRATD1, TRIB3, NANS, GPR160, ACAT1, ACVR1, CTSO, ALCAM, TRIQK, SLC44A2, GPR157, SLC12A2, GALNT10, SH3BP4, ATP2A3, ANKRD22, SASH1, TPMT, IFT57, ARHGAP35, LITAF, FAM219B, PRR15L, PDE8A, ZNF839, NUFIP2, SPRING1, PIP4K2C, OLFML2A, GRAMD4, MID2, TMEM87B, QKI, SCCPDH, KDELR3, CD36, YIPF6, S100P, TP53INP2, PARM1, TCTA, OXCT1, SCYL3, MIA3, WLS, LOX, CERK, GADD45G, ABCC6, CCNYL1, ORMDL3, PDGFC, STK38L, MEF2A, IER3, CAV2, RASGEF1A, EYA2, UBE2N, USP54, TTLL5, MIPEP, WWC1, AAK1, CPD, ARAP2, CDC14B, ELL2, LNX1, SFMBT2, MYLK, ADAM9, RBKS, EPS8L1, ANK3, PLEKHA7, ACSL1, LURAP1L, SWAP70, TYW5, CAMK2G, GALNT12, C6orf62, KIAA1217, TRAF4, TIMP2, PRDM4, CASP7, ARAP3, SCN1B, SLC20A1, TACC1, BBS4, TMEM8B, RIPOR1, TNS3, SQOR, BAIAP2, ULBP2, MFSD6, GAN, GREB1L, SCPEP1, PITX2, C3orf70, SMPD1, MIOS, FAS, ZNF70, B4GALT1, XK, B4GALT6, DNM3, TBC1D15, CAB39, SEC16A, FZD4, TLN2, PPM1L, UGGT2, ERBB2, FUCA1, CGN, MPZL3, FECH, RIPOR3, EOGT, GPR39, COL5A2, ATXN1L, YIPF5, INPP5A, PYM1, ZNF697, CRYM, ABCC5, ARHGEF37, EIF2B5, CALML5, SHISA9, LRPAP1, RAB20, PIK3R3, RASD1, GAREM1, RAB11FIP5, GALNT1, BCAM, CCPG1, ALAD, PDPK1, ATP2C2, FAM76B, DRAM1, TACC2, CAST, RDH10, SAT1, ATP8A1, PROM2, EPB41L4B, FAM20C, CENPV, SKIL, IQCE, MARK1, PLD1, DENND3, TRAK1, KCNMA1, SYCP2, GOLT1B, RNF207, ARF4, TRAM1, ZNF829, BMAL1, TNFSF10, B3GALT4, HS6ST2, PSTPIP2, ARFGEF3, ASAH2B, KLHL7, HOXA5, PSEN1, CDC37L1

Column: LSA-2018-00171_TableS6.xlsx-Sheet1-Unnamed_17
Genes (462): HEBP2, MYO1B, ARHGEF37, MIGA1, PPP2CB, S100A13, FAM219B, SLC66A3, LRP11, EFR3A, ADAP1, ATP2B1, HCAR3, CEACAM5, BAMBI, TBC1D13, DIDO1, DCAF5, CORO2A, MPZL2, MATN3, IER2, KIF13B, SLC9D1, EPS15, AHR, GPR160, ATP8B1, ULBP2, LSS, VAMP8, ABCC5, LITAF, GOLGA7, FAM20C, IKBKB, HIGD1A, MTARC2, WLS, TMEM41B, ABHD17C, SHANK2, PRKCH, GAREM1, TBC1D30, BLNK, CCPG1, RICTOR, ZNF432, CLIC1, STK38L, DDAH2, RHBDF1, PTK6, ARFGEF3, ATP6V1G1, LOXL1, SH3BGRL, PHF20L1, ACADSB, IKZF2, CTNND1, TMEM87B, PDP1, PKD2, TRIB3, FNBP1, MIA3, SPRING1, ARRB1, PLPP5, INPP1, IL13RA1, PPM1A, RASD1, SGSM1, GATA2, TMEM45B, HSPA2, TMEM59, ATP2C2, PTPN13, MTUS1, EPN3, NIBAN1, DBI, TSPAN1, TMEM131L, ZHX1, NOSTRIN, KLF3, BET1L, TMTC3, FERRY3, PALM3, CTNNB1, EZR, SMYD3, SEL1L, TMPRSS2, SLC11A2, ALAD, CAB39L, PSD3, RNF19A, LHFPL2, RFTN1, TWSG1, GASK1B, PCYT1A, NET1, PSMD6, KCNMA1, TRAFD1, SPIRE1, MBNL1, TRAM2, NXPH1, COBLL1, RIN2, SPRED2, SWAP70, AACS, TMEM41A, PDXK, IGSF3, STOM, PSEN1, SLC20A1, SLC12A2, SASH1, ZNF704, EGLN3, LARP6, FAM241A, RHOU, COPZ2, PRICKLE2, TMF1, VSIG10, RIPOR3, TACC1, KIAA1671, DRAM1, GLCCI1, CAB39, NCEH1, IQSEC1, SC5D, LDLRAP1, SIM2, AQP3, PDZD2, FNTA, PLEKHA3, PBX1, STRN3, YPEL3, CARD14, PGPEP1, KLF7, TIMP2, RNF11, CFL2, CALU, HACD2, VMA12, HIP1R, GRAMD2B, CHMP3, IL1R1, ASAH1, DHCR24, PLEKHS1, PBX3, GOLPH3, ZNF275, AOX1, VPS37A, WSB2, SFMBT2, PAIP1, EFNB2, C1orf115, FAM234B, FILIP1, COLEC12, NIPAL3, NACC2, BCAM, APLP2, SPRED1, UBE2N, ZFHX3, FGF12, PTPRJ, LRPAP1, RUBCN, DOP1B, GPR157, ANK3, MAL2, SAR1B, DAG1, FOXP1, APOLD1, TACSTD2, ARF4, CLDN4, TRAK1, ZFP36, NUCB2, ANXA3, MID2, PRR15L, PPP1CB, MYCL, BCAS1, MALT1, AP1G1, ZDHHC23, TJP2, MEF2A, AKTIP, GALNT10, LPIN2, CDS1, PLEKHA7, GALNT3, FHOD1, MYH9, GOLGA3, SEC22B, TMEM50B, MFSD6, RIPOR1, FLVCR2, SH3BP4, NFAT5, EPB41L4A, COL28A1, KDELR2, B3GNT2, TRIM42, WDR37, ACSL1, CRISP3, SMIM14, GRB10, SPAG1, EOLA1, MIPEP, INPP5A, TMEM135, INPP4A, WASHC5, NF1, NUDT4, GALNT7, NCAM2, RNF103, KDELR3, MUC1, CD55, SMAP2, LIMK2, TRIM62, PIK3R3, BCDIN3D, EMP1, PIP4K2C, ICA1, MXRA7, GTF3C1, RAB2A, GABBR2, SGMS2, FZD4, FBP1, LIMCH1, CCDC68, TC2N, DYRK2, ST3GAL4, ARL4C, SAT1, CCDC80, OSBPL2, NAXD, FGF13, ZC2HC1A, PROM2, GORASP1, PDE8A, TNFAIP1, ATP2A3, EPB41L2, EPB41L4B, TTC9, PTGFRN, SLC9A1, RHOA, RAB11A, BEX4, FHIP2A, SOWAHC, TCF4, FUCA1, CHFR, FUT9, ERBB4, SLC4A11, TIMP3, REEP1, NCOA1, OLFML2B, ADAM9, DOCK11, EHD1, CCNE1, GSN, MACO1, USP16, GDF15, WIPI1, RFK, GAB1, FZD5, ZDHHC7, SDC1, NDFIP1, PPFIBP2, LNX1, C3orf70, SLC41A2, ARID5B, CCDC160, ACKR3, IDH2, ALDH1A3, ARFGAP3, PRNP, SLC44A2, YPEL5, SCCPDH, NEBL, ATP6V0D2, GMFB, SQOR, ALCAM, NATD1, EML1, LFNG, SYCP2, EEA1, VPS13D, UTRN, KLHL7, CASP3, AGR2, MB, YIPF1, MIMS2, KLF9, SOCS6, VPS13B, CEACAM6, SH3D19, SYNJ2, ELL2, CDH3, PHLDB2, FBXO25, RAI2, CAPN9, KREMEN1, PLBD1, PARM1, FAM114A1, CALML5, LIMA1, RAB22A, SAMD4A, BRWD1, GLTP, ANOS1, HACD3, SERHL2, ENPP1, THBS1, TMEM245, TBC1D15, MIOS, ORMDL1, HOXA10, GATA6, NIPSNAP3B, RASL11B, SELENOM, CERK, LGALSL, SLC25A16, RAB20, NXT2, AREL1, GRAMD4, EPAS1, THOC2, MBNL2, FAM110C, MTMR12, PRRT3, RIOK3, KRAS, MAPK6, PDCD6, BIK, STX12, ST3GAL1, CTNND2, CPNE3, PLK2, INHBB, TTC39B, CAP1, CPEB2, UGDH, RNF144B, MTURN, MGLL, LRATD2, MFAP3L, GUCD1, PMP22, CLTC, PLEKHF2, CYSRT1, MAFK, ZNF823, RAP1GAP2, QKI, CEACAM7, PI4K2B, POGLUT3, ZNF827, ALDH3B2, TRAF5, MTA3, ZDHHC4, ATP8A1, RPRM, COPB2, RAB27B, PLLP, ZBTB21, TSPAN13, RAB1A, ERBB2, SGSM2, CCNYL1, TNFRSF10B, BMP7

Column: LSA-2018-00171_TableS3.xlsx-Sheet1-Unnamed_0
Genes (15): CST3, ITM2C, OSBPL3, EPHA7, TACR1, FMNL2, ITGA3, FBXO17, TNN, KRT23, GJB3, SLC6A9, PTCH1, FERMT1, CBS
